Paper: PMC10037547
Gene lists read by software from the paper's tables and supplementary files (Rummagene). Names were converted to human gene symbols, whatever the organism studied; row order is not kept.

Column: sj-docx-1-jbr-10.1177_07487304221148779.docx-2-Protein
Caption: sj-docx-1-jbr-10.1177_07487304221148779 – Supplemental material for Diurnal Changes in Capecitabine Clock-Controlled Metabolism Enzymes Are Responsible for Its Pharmacokinetics in Male Mice  Click here for additional data file
Genes (7): CRY1 CES1 CES2 BMAL1 UPP2 DPYD CDA
